Paper: PMC10881158 (part 6 of 6)
Gene lists read by software from the paper's tables and supplementary files (Rummagene). Names were converted to human gene symbols, whatever the organism studied; row order is not kept.

Column: mbc-35-ar15-s006.xls-RNF5-UBE2D3-KO-Symbol
Genes (1849): ABCA2, ABCA3, ABCA5, ABCB9, ABCC10, ABRAXAS1, ABRAXAS2, ABTB1, ABTB2, ABTB3, ACP2, ACP3, ACP5, ADA, ADA2, ADAM8, ADRB2, ADRM1, AGA, AHNAK, AIRE, AKT1, AKT2, AKT3, AKTIP, ALDOB, ALG13, AMBRA1, AMFR, ANAPC1, ANAPC10, ANAPC11, ANAPC13, ANAPC15, ANAPC16, ANAPC2, ANAPC4, ANAPC5, ANAPC7, ANK3, ANKFY1, ANKIB1, ANKRD13A, ANKRD13B, ANKRD27, ANKUB1, ANPEP, ANXA11, AP1B1, AP1G1, AP1G2, AP1M1, AP1M2, AP1S1, AP1S2, AP1S3, AP3B1, AP3B2, AP3D1, AP3M1, AP3M2, AP3S1, AP3S2, AP4B1, AP4E1, AP4M1, AP4S1, AP5Z1, APOL1, AQP2, AREL1, ARF1, ARIH1, ARIH2, ARK2C, ARL8A, ARL8B, ARMC5, ARMC8, ARNT, ARRB1, ARSA, ARSB, ARSD, ARSG, ASAH1, ASB1, ASB10, ASB11, ASB12, ASB13, ASB14, ASB15, ASB16, ASB17, ASB18, ASB2, ASB3, ASB4, ASB5, ASB6, ASB7, ASB8, ASB9, ASS1, ATF4, ATF6, ATG10, ATG12, ATG13, ATG14, ATG16L1, ATG16L2, ATG2A, ATG2B, ATG3, ATG4A, ATG4B, ATG4C, ATG4D, ATG5, ATG7, ATG9A, ATG9B, ATIC, ATP11A, ATP11C, ATP13A2, ATP5F1B, ATP6AP1, ATP6V0A1, ATP6V0A2, ATP6V0A4, ATP6V0B, ATP6V0C, ATP6V0D1, ATP6V0D2, ATP6V1A, ATP6V1B1, ATP6V1B2, ATP6V1C1, ATP6V1C2, ATP6V1D, ATP6V1E1, ATP6V1F, ATP6V1G1, ATP6V1H, ATRX, ATXN3, ATXN3L, AUP1, AZU1, BABAM2, BACH1, BACH2, BAG1, BAG3, BAG6, BAHD1, BAK1, BAP1, BARD1, BAX, BAZ1A, BAZ1B, BAZ2B, BCL10, BCL2, BCL2L1, BCL6, BCL6B, BECN1, BFAR, BID, BIN1, BIRC2, BIRC3, BIRC5, BIRC6, BIRC7, BLOC1S1, BLTP3A, BMI1, BNIP1, BNIP3, BNIP3L, BORCS5, BRAP, BRCA1, BRCC3, BRPF1, BRPF3, BRSK1, BRSK2, BTBD1, BTBD10, BTBD16, BTBD17, BTBD18, BTBD2, BTBD3, BTBD6, BTBD7, BTBD8, BTBD9, BTD, BTRC, C2, CACUL1, CALCOCO1, CALCOCO2, CALCRL, CALHM5, CAMK1, CAMK1D, CAMK1G, CAMK2A, CAMK2B, CAMK2D, CAMK2G, CAMKK2, CAND1, CAND2, CANX, CAPN1, CAPN10, CAPN2, CAPNS1, CASP1, CASP3, CASP4, CASP8, CAT, CBL, CBLB, CBLC, CBLL1, CBLL2, CBX4, CCIN, CCKAR, CCL18, CCL2, CCL20, CCNB1IP1, CCNF, CCR2, CCZ1, CCZ1B, CD164, CD1B, CD1D, CD1E, CD300C, CD46, CD63, CD68, CD74, CDC16, CDC20, CDC23, CDC26, CDC27, CDC34, CDCA3, CDKN1A, CDKN1B, CDKN2A, CFLAR, CGRRF1, CHD4, CHD5, CHFR, CHID1, CHIT1, CHMP2B, CHMP3, CHMP4B, CISH, CLCN5, CLCN6, CLCN7, CLN3, CLN5, CLTA, CLTB, CLTC, CLTCL1, CLU, CNOT4, COA7, COL6A1, COMMD1, COMMD10, COMMD2, COMMD3, COMMD3-BMI1, COMMD4, COMMD5, COMMD6, COMMD7, COMMD8, COMMD9, COP1, COPS5, COPS6, CP, CPQ, CPSF1, CPVL, CRBN, CREG1, CRHBP, CRY1, CST3, CST7, CTBS, CTNS, CTRB1, CTSA, CTSB, CTSC, CTSD, CTSE, CTSF, CTSG, CTSH, CTSK, CTSL, CTSO, CTSS, CTSV, CTSW, CTSZ, CUBN, CUEDC2, CUL1, CUL2, CUL3, CUL4A, CUL4B, CUL5, CUL7, CUL9, CX3CL1, CXCR2, CXCR4, CXXC1, CYB561A3, CYLD, DAGLB, DAPK1, DAPK2, DCAF1, DCAF10, DCAF11, DCAF12, DCAF13, DCAF15, DCAF16, DCAF17, DCAF4, DCAF5, DCAF6, DCAF7, DCAF8, DCLK1, DCLK2, DCST1, DCUN1D1, DCUN1D2, DCUN1D3, DCUN1D4, DCUN1D5, DDB1, DDB2, DDI1, DDI2, DDIT3, DEF8, DEPDC5, DIRAS3, DLC1, DNAJB1, DNAJB9, DNAJC13, DNAJC5, DNAJC6, DNASE1, DNASE2, DNASE2B, DNM2, DOC2A, DPF1, DPF2, DPF3, DPP4, DPP7, DRAM1, DRAM2, DTL, DTX1, DTX2, DTX3, DTX3L, DTX4, DZIP3, E4F1, ECE1, ECPAS, ECT2L, EDEM1, EEA1, EEF2, EEF2K, EGF, EGFR, EIF2AK2, EIF2AK3, EIF2S1, EIF3F, EIF3H, EIF4EBP1, EIF4G1, EIF5A, ELANE, ELOA, ELOB, ELOC, ENC1, ENPEP, ENPP1, ENTPD4, EPDR1, EPS15, ERBB2, ERCC8, ERN1, ERO1A, EVA1A, FADD, FAF1, FAF2, FAM20C, FAM9B, FAN1, FANCL, FAS, FASLG, FAU, FBH1, FBXL12, FBXL13, FBXL14, FBXL15, FBXL16, FBXL17, FBXL18, FBXL19, FBXL2, FBXL20, FBXL22, FBXL3, FBXL4, FBXL5, FBXL6, FBXL7, FBXL8, FBXO10, FBXO11, FBXO15, FBXO16, FBXO17, FBXO2, FBXO21, FBXO22, FBXO24, FBXO25, FBXO27, FBXO28, FBXO3, FBXO30, FBXO31, FBXO32, FBXO33, FBXO34, FBXO36, FBXO38, FBXO39, FBXO4, FBXO40, FBXO41, FBXO42, FBXO43, FBXO44, FBXO45, FBXO46, FBXO47, FBXO48, FBXO5, FBXO6, FBXO7, FBXO8, FBXO9, FBXW10, FBXW11, FBXW12, FBXW2, FBXW4, FBXW5, FBXW7, FBXW8, FBXW9, FEM1A, FEM1B, FEM1C, FGB, FGFR3, FKBP1A, FKBP1B, FKBP1C, FLCN, FLOT1, FLOT2, FNBP1, FNIP1, FNIP2, FOS, FOXO1, FOXO3, FSD1L, FTH1, FUCA1, FUCA2, FYCO1, FZR1, G2E3, GAA, GABARAP, GABARAPL1, GABARAPL2, GALC, GALNS, GAN, GAPDH, GBA1, GC, GDAP2, GGA1, GGA2, GGA3, GGH, GIMAP5, GJA1, GLA, GLB1, GM2A, GMCL1, GNA11, GNAI1, GNAI2, GNAI3, GNAQ, GNB1, GNB2, GNB4, GNPTAB, GNPTG, GNS, GOPC, GOT1, GPC3, GPLD1, GPR137, GPR137B, GPR143, GPR155, GPR75-ASB3, GRID1, GRID2, GRN, GTF2H2, GTF2H2C, GUSB, GZF1, HACE1, HARBI1, HAUS7, HCK, HDAC1, HDAC6, HECTD1, HECTD2, HECTD3, HECTD4, HECW1, HECW2, HERC1, HERC2, HERC3, HERC4, HERC5, HERC6, HERPUD1, HERPUD2, HEXA, HEXB, HGS, HGSNAT, HIC1, HIC2, HIF1A, HLA-DMA, HLA-DMB, HLA-DOA, HLA-DOB, HLA-DPA1, HLA-DPB1, HLA-DQA1, HLA-DQA2, HLA-DQB1, HLA-DQB2, HLA-DRA, HLA-DRB1, HLA-DRB5, HLTF, HPS1, HPS4, HPSE, HR, HRC, HSP90AB1, HSPA5, HSPA8, HSPB8, HUWE1, HYAL1, HYAL2, HYAL3, IBTK, IDS, IDUA, IFI30, IFITM3, IFNG, IGF2R, IKBKB, IKBKE, IKBKG, IL24, IL4I1, INTS12, IRF2BP1, IRF2BPL, IRGM, ISL1, ITCH, ITFG2, ITGA3, ITGA6, ITGB1, ITGB4, ITM2C, ITPR1, IVNS1ABP, JADE1, JADE2, JADE3, JOSD1, JOSD2, KAT6A, KBTBD11, KBTBD12, KBTBD13, KBTBD2, KBTBD3, KBTBD4, KBTBD6, KBTBD7, KBTBD8, KCMF1, KCNA1, KCNA10, KCNA2, KCNA3, KCNA4, KCNA5, KCNA6, KCNA7, KCNB1, KCNB2, KCNC1, KCNC2, KCNC3, KCNC4, KCND1, KCND2, KCND3, KCNE1, KCNE2, KCNF1, KCNG1, KCNG2, KCNG3, KCNG4, KCNRG, KCNS1, KCNS2, KCNS3, KCNV1, KCNV2, KCTD1, KCTD10, KCTD11, KCTD12, KCTD13, KCTD14, KCTD15, KCTD16, KCTD17, KCTD18, KCTD19, KCTD2, KCTD20, KCTD21, KCTD3, KCTD4, KCTD5, KCTD6, KCTD7, KCTD8, KCTD9, KDM1B, KDM2A, KDM2B, KDM5B, KDM5C, KDM5D, KDM7A, KEAP1, KIAA1586, KIF15, KIF2A, KIF5B, KLHL1, KLHL10, KLHL11, KLHL12, KLHL13, KLHL14, KLHL15, KLHL17, KLHL18, KLHL2, KLHL20, KLHL21, KLHL22, KLHL23, KLHL24, KLHL25, KLHL26, KLHL27, KLHL28, KLHL29, KLHL3, KLHL30, KLHL31, KLHL32, KLHL33, KLHL34, KLHL35, KLHL36, KLHL38, KLHL4, KLHL40, KLHL41, KLHL42, KLHL5, KLHL6, KLHL7, KLHL8, KLHL9, KMT2B, KMT2C, KMT2D, KPTN, KRTAP5-9, LAMP1, LAMP2, LAMP3, LAMTOR1, LAMTOR2, LAMTOR3, LAMTOR4, LAMTOR5, LAPTM4A, LAPTM4B, LAPTM5, LDLR, LGALS3BP, LGMN, LGR6, LHCGR, LIPA, LITAF, LMBRD1, LMO7, LMTK3, LNPEP, LNX1, LNX2, LONRF1, LONRF2, LONRF3, LPL, LPXN, LRBA, LRP1, LRP2, LRR1, LRRC41, LRSAM1, LTF, LTN1, LZTR1, M6PR, MAEA, MAN2B1, MAN2B2, MANBA, MANF, MAP1LC3A, MAP1LC3B, MAP1LC3B2, MAP1LC3C, MAP2K7, MAP3K1, MAPK1, MAPK3, MAPK8, MAPK8IP1, MAPK9, MARCHF1, MARCHF10, MARCHF11, MARCHF2, MARCHF3, MARCHF4, MARCHF5, MARCHF6, MARCHF7, MARCHF8, MARCHF9, MARK1, MARK2, MARK3, MARK4, MBTPS2, MCOLN1, MCOLN2, MCOLN3, MDM2, MDM4, MEAK7, MED8, MEFV, MEX3A, MEX3B, MEX3C, MEX3D, MFSD1, MFSD12, MFSD8, MGRN1, MIB1, MIB2, MID1, MID2, MINDY1, MINDY2, MINDY3, MINDY4, MINDY4B, MIOS, MKRN1, MKRN2, MKRN3, MLC1, MLLT10, MLLT6, MLST8, MMD, MMP13, MNAT1, MON1B, MPND, MPO, MSL2, MTF2, MTMR14, MTMR8, MTOR, MUC6, MUL1, MYC, MYCBP2, MYH1, MYL11, MYLIP, MYNN, MYO18A, MYO7A, MYSM1, NAAA, NACC1, NACC2, NAE1, NAF1, NAGA, NAGLU, NAGPA, NAMPT, NAPA, NAPG, NAPSA, NBR1, NCCRP1, NCKAP1, NCSTN, NDFIP1, NDFIP2, NDUFA3, NDUFC2-KCTD14, NEDD4, NEDD4L, NEMF, NEU1, NEU4, NEURL1, NEURL1B, NEURL2, NEURL4, NFE2L2, NFKB1, NFX1, NFXL1, NHLRC1, NKX2-3, NLRC4, NLRC5, NOAZFP, NOS1, NOSIP, NPC1, NPC2, NPLOC4, NPPA, NPRL2, NPRL3, NRG1, NRG2, NRG3, NSD1, NSD2, NSD3, NSF, NSFL1C, NSMCE1, NSMCE2, NSMCE3, NUAK1, NUAK2, NUP62, OBI1, OCA2, OIT3, OPTN, OSTM1, OTUB1, OTUB2, OTUD1, OTUD3, OTUD4, OTUD5, OTUD6A, OTUD6B, OTUD7A, OTUD7B, OTULIN, OTULINL, P2RX4, P2RY2, P4HB, PAAF1, PAN2, PARP1, PARP11, PATZ1, PAX2, PCGF1, PCGF2, PCGF3, PCGF5, PCGF6, PCSK9, PCYOX1, PDC, PDGFRB, PDIA3, PDZRN3, PDZRN4, PEA15, PEBP4, PEDS1, PEDS1-UBE2V1, PELI1, PELI2, PELI3, PELP1, PEX10, PEX12, PEX14, PEX2, PEX3, PF4, PGAP6, PHF1, PHF10, PHF11, PHF12, PHF13, PHF14, PHF19, PHF2, PHF20, PHF20L1, PHF21A, PHF21B, PHF23, PHF3, PHF5A, PHF6, PHF7, PHF8, PHLDB2, PHRF1, PI4K2A, PIAS1, PIAS2, PIAS3, PIAS4, PIK3C3, PIK3R4, PIKFYVE, PINK1, PIP4P1, PIP4P2, PJA1, PJA2, PLA2G15, PLA2G4E, PLA2G4F, PLAA, PLB1, PLBD1, PLBD2, PLD1, PLD3, PLEKHF1, PLK3, PLK4, PLOD1, PML, PNCK, PNPLA7, POLH, POLI, POLK, POMP, PON2, PPIL2, PPP1R11, PPP1R15A, PPT1, PPT2, PRCP, PRDX6, PRF1, PRICKLE1, PRICKLE2, PRICKLE3, PRICKLE4, PRKAA1, PRKAA2, PRKAB1, PRKAR1A, PRKCD, PRKCQ, PRKN, PRPF19, PRPF8, PRSS16, PRTN3, PSAP, PSAPL1, PSEN1, PSEN2, PSMA1, PSMA2, PSMA3, PSMA4, PSMA5, PSMA6, PSMA7, PSMA8, PSMB1, PSMB10, PSMB11, PSMB2, PSMB3, PSMB4, PSMB5, PSMB6, PSMB7, PSMB8, PSMB9, PSMC1, PSMC2, PSMC3, PSMC3IP, PSMC4, PSMC5, PSMC6, PSMD1, PSMD10, PSMD11, PSMD12, PSMD13, PSMD14, PSMD2, PSMD3, PSMD4, PSMD5, PSMD6, PSMD7, PSMD8, PSMD9, PSME1, PSME2, PSME3, PSME4, PSMF1, PSMG1, PSMG2, PSMG3, PSMG4, PTEN, PTGDS, PTK6, RAB11A, RAB14, RAB1A, RAB24, RAB27A, RAB2A, RAB33B, RAB40A, RAB40AL, RAB40B, RAB40C, RAB5A, RAB5C, RAB7A, RAB9A, RAB9B, RABGEF1, RAC1, RAC3, RACK1, RAD18, RAD23A, RAD23B, RAF1, RAG1, RAMP2, RAMP3, RANBP2, RAPSN, RB1, RB1CC1, RBBP6, RBCK1, RBX1, RC3H1, RC3H2, RCBTB1, RCBTB2, RCHY1, RDH14, RELA, REV1, RFFL, RFPL1, RFPL2, RFPL3, RFPL4A, RFPL4AL1, RFPL4B, RFWD3, RGS19, RHBDD1, RHEB, RHOBTB1, RHOBTB2, RHOBTB3, RILP, RING1, RLIM, RMND5A, RMND5B, RNASE1, RNASE2, RNASE6, RNASET2, RNF10, RNF103, RNF11, RNF111, RNF112, RNF113A, RNF113B, RNF114, RNF115, RNF121, RNF122, RNF123, RNF125, RNF126, RNF128, RNF13, RNF130, RNF133, RNF135, RNF138, RNF139, RNF14, RNF141, RNF144A, RNF144B, RNF145, RNF146, RNF148, RNF149, RNF150, RNF151, RNF152, RNF157, RNF166, RNF167, RNF168, RNF169, RNF17, RNF170, RNF175, RNF180, RNF181, RNF182, RNF183, RNF185, RNF186, RNF187, RNF19A, RNF19B, RNF2, RNF20, RNF207, RNF208, RNF212, RNF213, RNF214, RNF215, RNF216, RNF217, RNF220, RNF222, RNF223, RNF224, RNF24, RNF25, RNF26, RNF31, RNF32, RNF34, RNF38, RNF39, RNF4, RNF40, RNF41, RNF43, RNF44, RNF5, RNF6, RNF7, RNF8, RNFT1, RNFT2, ROCK1, RPS27A, RPS6KB1, RPS6KB2, RPTOR, RRAGA, RRAGB, RRAGC, RRAGD, RSF1, RSPRY1, RTEL1, RUBCN, RUBCNL, RUFY1, SAE1, SAR1A, SARS2, SCAF11, SCARB1, SCARB2, SCEL, SCPEP1, SENP2, SERINC2, SERPINA1, SESN2, SF3B3, SFTPB, SFTPD, SGK1, SGK2, SGK3, SGSH, SH3GL2, SH3GLB1, SH3KBP1, SH3RF1, SH3RF2, SH3RF3, SHARPIN, SHKBP1, SHPRH, SIAE, SIAH1, SIAH2, SIDT2, SIK1, SIK2, SIRT1, SIRT2, SKP1, SKP2, SLC11A1, SLC11A2, SLC12A4, SLC15A1, SLC15A3, SLC15A4, SLC17A5, SLC26A11, SLC29A3, SLC2A13, SLC2A8, SLC30A2, SLC31A1, SLC35F6, SLC36A1, SLC37A3, SLC38A9, SLC39A4, SLC44A2, SLC48A1, SLC49A4, SLC66A1, SLX4, SMCR8, SMPD1, SMPD4, SMPDL3A, SMURF1, SMURF2, SNAP23, SNAPIN, SNRK, SNX16, SOCS1, SOCS2, SOCS3, SOCS4, SOCS5, SOCS6, SOCS7, SORT1, SPACA3, SPG11, SPHK1, SPHK2, SPNS1, SPOP, SPOPL, SPPL2A, SPRTN, SPSB1, SPSB2, SPSB3, SPSB4, SQSTM1, SRC, SRGN, ST13, STAM, STAM2, STAMBP, STAMBPL1, STARD3, STARD3NL, STK11, STK11IP, STK33, STK36, STS, STUB1, STX17, STX3, STX7, STX8, STXBP2, SULT1C2, SUMF1, SUPT20H, SYT7, SYTL3, SYTL4, SYVN1, SZT2, TAB2, TAB3, TAX1BP1, TBK1, TCAF1, TCAF2, TCIRG1, TESK2, TFE3, TFEB, THBS1, THOC5, TIAL1, TLR3, TLR7, TLR9, TM9SF1, TMBIM1, TMEM106B, TMEM127, TMEM129, TMEM175, TMEM192, TMEM63A, TMEM74, TMEM9, TMEM92, TMEM97, TMUB1, TMUB2, TNFAIP1, TNFAIP3, TNFRSF25, TNFSF10, TNIP1, TNIP2, TNIP3, TOM1, TOM1L1, TOPORS, TP53, TP53INP2, TP63, TP73, TPCN1, TPCN2, TPP1, TPR, TRAF2, TRAF3, TRAF3IP2, TRAF4, TRAF5, TRAF6, TRAF7, TRAIP, TRIM10, TRIM11, TRIM13, TRIM14, TRIM15, TRIM16, TRIM17, TRIM2, TRIM21, TRIM22, TRIM23, TRIM24, TRIM25, TRIM26, TRIM27, TRIM28, TRIM29, TRIM3, TRIM31, TRIM32, TRIM33, TRIM34, TRIM35, TRIM36, TRIM37, TRIM38, TRIM39, TRIM39-RPP21, TRIM4, TRIM40, TRIM41, TRIM42, TRIM43, TRIM45, TRIM46, TRIM47, TRIM48, TRIM49, TRIM49B, TRIM49C, TRIM5, TRIM50, TRIM51, TRIM52, TRIM54, TRIM55, TRIM56, TRIM58, TRIM59, TRIM6, TRIM6-TRIM34, TRIM60, TRIM61, TRIM62, TRIM63, TRIM64B, TRIM64C, TRIM65, TRIM67, TRIM68, TRIM69, TRIM7, TRIM71, TRIM72, TRIM73, TRIM74, TRIM77, TRIM8, TRIM9, TRIML1, TRIML2, TRIP10, TRIP12, TRPC4AP, TSC1, TSC2, TSG101, TSPAN1, TSPAN8, TTC3, TULP4, TUSC1, TXNDC5, TYR, UBA1, UBA2, UBA3, UBA5, UBA52, UBA6, UBA7, UBAC1, UBAC2, UBAP1, UBAP2, UBE2A, UBE2B, UBE2C, UBE2D1, UBE2D2, UBE2D3, UBE2D4, UBE2E1, UBE2E2, UBE2E3, UBE2F, UBE2G1, UBE2G2, UBE2H, UBE2I, UBE2J1, UBE2J2, UBE2K, UBE2L3, UBE2L6, UBE2M, UBE2N, UBE2NL, UBE2O, UBE2Q1, UBE2Q2, UBE2QL1, UBE2R2, UBE2S, UBE2T, UBE2U, UBE2V1, UBE2V2, UBE2W, UBE2Z, UBE3A, UBE3B, UBE3C, UBE3D, UBE4A, UBE4B, UBFD1, UBL3, UBL4A, UBL5, UBLCP1, UBOX5, UBQLN1, UBQLN2, UBR1, UBR2, UBR3, UBR4, UBR5, UBR7, UBTD1, UBTD2, UBXN1, UBXN11, UBXN2A, UBXN2B, UBXN7, UCHL1, UCHL3, UCHL5, UCK2, UEVLD, UFC1, UFD1, UFL1, UHRF2, UIMC1, ULK1, ULK2, ULK3, UNC13D, UNC93B1, UNK, UNKL, USP1, USP10, USP11, USP12, USP13, USP14, USP15, USP16, USP17L10, USP17L11, USP17L13, USP17L15, USP17L17, USP17L18, USP17L19, USP17L2, USP17L20, USP17L21, USP17L23, USP17L29, USP18, USP19, USP2, USP20, USP21, USP22, USP24, USP25, USP26, USP27X, USP28, USP29, USP3, USP30, USP31, USP32, USP33, USP34, USP35, USP36, USP37, USP38, USP39, USP4, USP40, USP42, USP43, USP44, USP45, USP46, USP47, USP48, USP49, USP5, USP50, USP51, USP53, USP54, USP6, USP7, USP8, USP9X, USP9Y, USPL1, UVRAG, VAMP3, VAMP4, VAMP7, VAMP8, VASN, VCP, VCPIP1, VEGFA, VGLL2, VHL, VMA21, VMA22, VMP1, VPS11, VPS16, VPS18, VPS28, VPS33A, VPS33B, VPS35, VPS36, VPS39, VPS41, VPS4B, VPS8, WDFY3, WDR11, WDR24, WDR41, WDR45, WDR45B, WDR48, WDR59, WDSUB1, WDTC1, WIPI1, WIPI2, WRNIP1, WSB1, WSB2, WWP1, WWP2, XIAP, YOD1, ZBED1, ZBTB1, ZBTB10, ZBTB11, ZBTB12, ZBTB16, ZBTB17, ZBTB18, ZBTB2, ZBTB20, ZBTB21, ZBTB22, ZBTB24, ZBTB25, ZBTB26, ZBTB3, ZBTB32, ZBTB33, ZBTB34, ZBTB35, ZBTB37, ZBTB38, ZBTB39, ZBTB4, ZBTB40, ZBTB41, ZBTB42, ZBTB43, ZBTB44, ZBTB45, ZBTB46, ZBTB47, ZBTB48, ZBTB49, ZBTB5, ZBTB6, ZBTB7A, ZBTB7B, ZBTB7C, ZBTB8A, ZBTB9, ZC3HC1, ZFAND3, ZFAND4, ZFAND5, ZFAND6, ZFP91, ZFPL1, ZFTRAF1, ZFYVE1, ZFYVE19, ZFYVE26, ZMIZ1, ZMIZ2, ZMYND11, ZNF185, ZNF280B, ZNF451, ZNF547, ZNF592, ZNF598, ZNRF1, ZNRF2, ZNRF3, ZNRF4, ZRANB1, ZSWIM2, ZUP1

Column: mbc-35-ar15-s006.xls-Sig_Control-GeneID
Genes (48): AMBRA1, ATIC, ATP5F1B, BARD1, CANX, DEPDC5, EIF5A, ELOA, FBXO11, GTF2H2, KCTD5, KMT2D, MAPK1, MTF2, MTOR, NAPA, NPRL2, OTUD5, PSMA2, PSMB6, PSMC1, PSMC6, PSMD7, PSMG3, RACK1, RNF5, RTEL1, SPRTN, SZT2, THOC5, TRAIP, TRIM28, TSC1, TSC2, UBA5, UBE2D3, UBE2I, UBE2L3, UBE2N, UBL5, UFC1, UFL1, USP14, USP39, VPS35, WDR24, WDR48, ZBTB35

Column: mbc-35-ar15-s006.xls-Sig_Control-Symbol
Genes (50): AMBRA1, ATIC, ATP5F1B, BARD1, CANX, DEPDC5, EIF5A, ELOA, FBXO11, GTF2H2, KCTD5, KMT2D, MAPK1, MTF2, MTOR, NAPA, NPRL2, OTUD5, PSMA2, PSMB3, PSMB6, PSMC1, PSMC6, PSMD7, PSMG3, RACK1, RNF5, RTEL1, SPRTN, SZT2, THOC5, TRAIP, TRIM28, TSC1, TSC2, UBA5, UBE2D3, UBE2I, UBE2L3, UBE2N, UBE2NL, UBL5, UFC1, UFL1, USP14, USP39, VPS35, WDR24, WDR48, ZBTB35

Column: mbc-35-ar15-s006.xls-Sig_RNF5-KO-GeneID; mbc-35-ar15-s006.xls-Sig_RNF5-KO-Symbol
Genes (66): AMBRA1, AMFR, ATIC, ATP5F1B, ATP6V0D1, ATP6V1D, CANX, CCNF, DEPDC5, EIF2S1, ELOA, ELOB, ELOC, FAF2, FBXL5, FBXO11, FBXW7, FLCN, GAPDH, GTF2H2, HECTD1, HGS, HSP90AB1, KCTD5, LAMTOR2, MAPK1, MLST8, MTF2, MTOR, NEMF, NPRL2, NPRL3, NSD2, OTUD5, PSMA3, PSMA5, PSMC6, PSMD1, PSMD7, RACK1, RBBP6, RNF185, RNF5, RPTOR, RTEL1, SARS2, SIAH1, SZT2, THOC5, TRIM28, TSC1, TSC2, UBA5, UBA6, UBE2D3, UBE2G2, UBE2K, UBE2L3, UBE2N, UBE3D, UFC1, UFL1, USP19, VMP1, VPS35, ZBTB7A

Column: mbc-35-ar15-s006.xls-Sig_UBE2D3-KO-GeneID; mbc-35-ar15-s006.xls-Sig_UBE2D3-KO-Symbol
Genes (60): AMBRA1, ANAPC4, ATIC, ATP5F1B, ATP6V0C, CANX, CCNF, DEPDC5, DPF2, EIF5A, ELOA, ELOC, FBXL5, FBXO11, GAPDH, GTF2H2, HIC2, HSP90AB1, KCTD5, LAMTOR2, MLST8, MTOR, MYC, NAPA, NPRL2, NPRL3, PCGF1, PHF5A, PSMA2, PSMA3, PSMA5, PSMA7, PSMC1, PSMD4, RACK1, RBBP6, RNF185, RNF5, RPTOR, RTEL1, SARS2, SF3B3, TRAIP, TRIM28, TSC1, TSC2, UBA5, UBE2L3, UBE2N, UBE3D, UFC1, UFL1, USP14, USP19, USP8, VCP, VPS28, VPS35, WDR24, WDR48

Column: mbc-35-ar15-s006.xls-Sig_RNF5-UBE2D3-KO-GeneID
Genes (90): AKT2, AMBRA1, ANAPC11, ANAPC4, ATIC, ATP5F1B, ATP6V0C, ATP6V1A, ATP6V1C1, ATP6V1G1, BIRC5, CANX, CDC16, CDC23, CDC27, CLTCL1, CPSF1, DCAF1, DCAF12, DEPDC5, DNM2, DTL, EIF2S1, ELOA, ELOB, FBXL5, FBXO11, GAPDH, HGS, HIC2, HSP90AB1, HSPA5, KCTD5, LAMTOR2, MAPK1, MBTPS2, MED8, MLST8, MTOR, MYC, NAPA, NPRL2, NPRL3, NSF, PELP1, PHF5A, PPIL2, PRPF19, PSMA2, PSMA3, PSMA4, PSMA5, PSMA6, PSMA7, PSMB5, PSMB7, PSMC1, PSMC6, PSMD6, RACK1, RBBP6, RC3H1, RHEB, RNF113A, RNF185, RPTOR, SARS2, SF3B3, SKP1, THOC5, TRIM28, TSC1, TSC2, UBA2, UBA5, UBA52, UBE2K, UBE2L3, UBE2N, UBE2S, UBE3D, UBL5, UFC1, UFD1, UFL1, USP5, USP8, VMP1, VPS28, VPS35

Column: mbc-35-ar15-s006.xls-Sig_RNF5-UBE2D3-KO-Symbol
Genes (91): AKT2, AMBRA1, ANAPC11, ANAPC4, ATIC, ATP5F1B, ATP6V0C, ATP6V1A, ATP6V1C1, ATP6V1G1, BIRC5, CANX, CDC16, CDC23, CDC27, CLTCL1, CPSF1, DCAF1, DCAF12, DEPDC5, DNM2, DTL, EIF2S1, ELOA, ELOB, FBXL5, FBXO11, GAPDH, HGS, HIC2, HSP90AB1, HSPA5, KCTD5, LAMTOR2, MAPK1, MBTPS2, MED8, MLST8, MTOR, MYC, NAPA, NPRL2, NPRL3, NSF, PELP1, PHF5A, PPIL2, PRPF19, PSMA2, PSMA3, PSMA4, PSMA5, PSMA6, PSMA7, PSMB5, PSMB7, PSMC1, PSMC6, PSMD6, RACK1, RBBP6, RC3H1, RHEB, RNF113A, RNF185, RPTOR, SARS2, SF3B3, SKP1, THOC5, TRIM28, TSC1, TSC2, UBA2, UBA5, UBA52, UBE2K, UBE2L3, UBE2N, UBE2S, UBE3D, UBL5, UFC1, UFD1, UFL1, USP5, USP8, VMP1, VPS28, VPS35, ZNF280B
